Paper: PMC6599655
Source: Rummagene, which extracts columns of genes from supplementary tables. Genes are given as human symbols even where the study used another organism, and not in the table's order.

Column: thnov09p4342s2.xlsx-Sheet2-Unnamed_0
Caption: Supplementary table S1  Click here for additional data file
Genes (169): MMP11 HAPLN1 PLSCR1 MFAP3L CSTA COL1A1 SDC2 COL10A1 INTS6L P3H2 CCT6A PRSS36 COL17A1 NID1 WNT7B NTNG1 ADAMTS18 CFL1 APLP1 TNN FGL1 COL1A2 TGFBI THBS2 COL16A1 NPTN NDP OMD SDC1 COL11A1 ADAMTS5 BGN HTRA1 ADAMTS6 CKAP4 GPC5 PLOD2 EFNA5 WNT16 DMP1 CSPP1 MEPE CTHRC1 CRELD2 MMP17 COL8A1 LOXL1 COL27A1 LOX TIMP2 HAPLN3 RELL2 HPSE ADAMTS14 MFAP2 COL5A2 CST3 TGFB1 TNFSF11 MMP2 ZP3 FN1 ARF4 MMP13 COL12A1 KIF4A SFPQ MMP14 COL24A1 CRISPLD1 SOST SERPINA1 CCBE1 RPS7 SPP1 COL5A1 RAN SRPX2 LINGO3 PRKDC SMC3 LRFN4 GLDN BMP7 CLTC VIM SDC3 MMP9 MATN3 EDIL3 LRRC15 LUM FGFR2 LAMB1 FNDC1 SRGN COL13A1 AMBN RSPO4 GPC6 SPN WNT10A ADAMTS2 ADAMTS9 LRFN1 TNC EMILIN2 BMP1 NPNT P4HB LTBP1 GPC2 TIMP1 LOXL2 ERBIN VWDE POSTN ACAN ANXA2 SLIT2 COL11A2 LINGO1 ADAMTS7 COL8A2 ADAM12 IBSP COL9A2 EPYC GANAB PTPRZ1 CASK PCOLCE GLG1 COL7A1 NCAM1 RSPO1 BMP4 CALR PCOLCE2 PLOD3 MMP20 WNT5B CCT2 MMP16 COL22A1 TYMS MATN1 NTN3 FBN2 DDX5 RAB8A RPN1 MATN2 SERPINE2 LAMA4 EMILIN1 ADAMTS10 MMP7 AEBP1 CSPG4 APOE P3H1 MMP1 COL2A1 SPARC ADAMTS3 WNT10B PODNL1 ACTG1
